Paper: PMC6701370
Source: Rummagene, which extracts columns of genes from supplementary tables. Genes are given as human symbols even where the study used another organism, and not in the table's order.

Column: CIN2019-1589303.nxml--Function
Caption: ****  Statistical results for unimodal benchmark functions of different ELAPO (n=100)F1ELAPO1ELAPO2F2F3F4F5F6F7F8F9F10F11
Genes (9): ATP5PF F10 F11 F2 F3 F5 F7 F8 F9
